Source: Rummagene, which extracts columns of genes from supplementary tables. Genes are given as human symbols even where the study used another organism, and not in the table's order.

Genes (17): MTM1 CPT2 GAA FLNC TIA1 DES TTN PYGM BAG3 AGL DMPK DYSF SELENON RYR1 GNE MYOT DMD
Column: ijms-26-07972.nxml-Table_2-Gene_s_Involved

Paper: PMC12386774
